Paper: PMC8745005
Gene lists read by software from the paper's tables and supplementary files (Rummagene). Names were converted to human gene symbols, whatever the organism studied; row order is not kept.

Column: ijms-23-00013.nxml--Gene
Caption: (Thermo Fisher, Waltham, MA, USA) and the specific TaqMan probes (Thermo Fisher) stated in **Table 2**  TaqMan probesDNMT3ASIRT1SIRT2NRG1MAPTBDNFGAPDH
Genes (7): DNMT3A, GAPDH, BDNF, SIRT2, NRG1, SIRT1, MAPT
